Gene lists read by software from the paper's tables and supplementary files (Rummagene). Names were converted to human gene symbols, whatever the organism studied; row order is not kept.

Genes (16): ATP1B1 CELF4 CERKL KCNE1 KCNH2 KCNJ2 KCNQ1 LIG3 LITAF NOS1AP NRG3 NUBPL PALLD RNF207 SCN5A SLCO3A1
Column: nihms232181.nxml--Gene_Locus
Caption: (p-value <1.45×10−5) of potentially interesting signals for drug induced QT prolongation in our study (**Table 3**)  Enrichment tests in CATIE for candidate genes/loci previously associated with the QT interval and drug induced QT prolongationATP1B1KCNE1KCNH2KCNJ2KCNQ1LIG3LITAFNOS1APRNF207SCN5AMLOC1MLOC2Total:BRUNOL4CERKLNRG3NUBPLPALLDSLCO3A1

Paper: PMC3388904
